Paper: PMC7560643
Gene lists read by software from the paper's tables and supplementary files (Rummagene). Names were converted to human gene symbols, whatever the organism studied; row order is not kept.

Column: mmc1.xlsx-FURIN-Unnamed_15
Caption: Multimedia component 1
Genes (14): CRTC3, VPS33B, CIB1, IQGAP1, RCCD1, TTLL13, MAN2A2, GDPGP1, UNC45A, FES, SEMA4B, BLM, FURIN, ZNF774
